Paper: PMC2367611
Source: Rummagene, which extracts columns of genes from supplementary tables. Genes are given as human symbols even where the study used another organism, and not in the table's order.

Column: 1753-6561-1-S1-S152.nxml--Unnamed_0
Caption: In Table **1**  Familial correlation coefficients and maximum LOD score of non-parametric linkage analysis after RMA normalizationGeneCHI3L2GSTM2VAMP8ICAP_1ACTBP1PPATLOC64167PSPHLZP3IRF5HSD17B12TM7SF3RPS26CTSHIL16CPNE1CSTBDDX17
Genes (15): DDX17 CTBP1 TM7SF3 IL16 IRF5 PPAT HSD17B12 RPS26 CHI3L2 ZP3 CTSH GSTM2 CPNE1 VAMP8 CSTB
